Source: Rummagene, which extracts columns of genes from supplementary tables. Genes are given as human symbols even where the study used another organism, and not in the table's order.

Genes (3): EXOSC10, EXOSC2, EXOSC9
Column: Table2.xlsx-Supplementary_Table1-Unnamed_12

Genes (5): MUC5B, GINS2, GINS4, GINS1, GINS3
Column: Table3.xlsx-实验数据-Unnamed_39; Table3.xlsx-Sheet1-ACTIN; Table3.xlsx-Sheet2-ACTIN

Paper: PMC12705602
